Paper: PMC8016848
Source: Rummagene, which extracts columns of genes from supplementary tables. Genes are given as human symbols even where the study used another organism, and not in the table's order.

Column: 41419_2021_3642_MOESM3_ESM.docx-0-Name
Caption: reference to normalize RNA expression. The primer sequences used are listed in Supplementary Table **S3**  Table S3
Genes (10): CTSK, NFATC1, TNFRSF11A, ORAI1, STIM1, ACP5, VCAM1, GAPDH, TRPC1, MMP9
